Paper: PMC11226138
Source: Rummagene, which extracts columns of genes from supplementary tables. Genes are given as human symbols even where the study used another organism, and not in the table's order.

Column: pone.0305386.s001.xlsx-sPCA_resistant_cells-Regulator
Genes (56): COL4A1 C1S ARMCX2 TRIB3 AKR1C1 IFIT2 ARMCX1 ELAVL4 RTN1 FOXA1 ARHGDIB CLRN3 S100A10 GNG12 GMFG MAB21L1 AKR1B10 TAGLN2 AKR1C3 TFF1 MSRB3 LGALS4 ABCC3 NOL4 ATF5 TMSB15B GATM ISL1 EPS8L3 DNAJA4 C1R S100A16 BTK SCG2 RIGI OAF IFIT3 CAPN8 IFIT1 ERP27 HLA-DRB5 TNFRSF12A TSPAN13 NDN S100A13 PHGR1 ASCL1 CRYAB PRXL2A TRIM31 ZNF853 MYOF KIF1A LAPTM5 TMSB15A AGR2

Column: pone.0305386.s001.xlsx-sPCA_resistant_cells-Target
Genes (68): RNF182 IFIT1 PXDN ARHGDIB S100A13 ACSL5 CAPN8 CLEC2B LGALS4 ERP27 AKR1B10 TRIM31 SAMD5 TSPAN13 KIF1A TSPAN8 ALDH3A1 MYOF RTN1 TGFBI CCN2 PRSS3 OLFM1 ARMCX1 GDF15 AKR1C3 RIPPLY3 EPS8L3 VGF KRT20 NOL4 ISG15 AMIGO2 AGR2 TMSB15A NUPR1 ASCL1 CD302 C1R PPP1R1B C1S IFIT3 CCL2 AKR1C1 INHBE IFIT2 PHGR1 HEPACAM2 KCNMB4 LAPTM5 HSPA1A ELAVL4 TMT1B ISL1 NR0B1 GNG11 SCG2 PTGR1 S100A16 BTK AHNAK2 TMSB15B TFF3 ARMCX2 STAP1 ARL14 CLRN3 PTPRN2

Column: pone.0305386.s001.xlsx-sPCA_sensitive_cells-Regulator
Genes (41): GATA3 BTK POU2AF1 LAPTM5 EPS8L3 S100A13 ELAVL4 WDFY4 AKR1B10 CD48 ASCL1 ERP27 DDIT3 ARMCX1 AKR1C3 VPREB3 C1S IGLL1 S100A16 CCL3 C1R CNRIP1 PHGR1 TFF1 CD38 LGALS4 CLRN3 IFIT3 HLA-DQA1 IFIT2 MYOF TNFRSF12A HLA-DRB5 AKR1C1 TASL TFF3 GMFG TRIB3 GCSAM IFIT1 MZB1

Column: pone.0305386.s001.xlsx-sPCA_sensitive_cells-Target
Genes (61): TFF1 NOL4 INHBE C1S IGLL1 MZB1 AKR1C3 STAP1 TM4SF1 AKR1C1 IFIT1 BTK CHST11 ARHGDIB HLA-DRB5 TSPAN8 EVI2B CD9 GMFG PHGR1 TRIB3 PXDN SCG2 ISG15 S100A13 LAPTM5 LGALS4 MAB21L1 IL7R C1R DUSP5 CCL3 VAMP8 S100A10 CCND2 PIK3AP1 ASCL1 AHNAK2 POU2AF1 PPP1R1B AKR1B10 ICAM2 DDIT3 LMO2 IFIT2 MYB ZHX2 ELAVL2 IRF8 CD38 CD48 GNG11 TFF3 TFF2 PALLD RNF182 ELAVL4 IFIT3 WDFY4 HLA-DQA1 S100A16

Column: pone.0305386.s001.xlsx-signAD_resistant_cells-Regulator
Genes (44): AKR1C1 TAGLN2 KIF1A IFIT3 OAF POU2AF1 C1S ISL1 RTN1 DNAJA4 NDN GATM COL4A1 SCG2 GMFG CD52 MZB1 TMSB15A LGALS4 HLA-DRB5 TMSB15B TRIB3 NOL4 CRYAB PHGR1 LAPTM5 ATF5 ZNF853 TRIM31 AKR1B10 MAB21L1 IFIT2 CLRN3 EPS8L3 ASCL1 C1R RIGI BTK HLA-DQA1 ABCC3 AKR1C3 IFIT1 ELAVL4 GCSAM

Column: pone.0305386.s001.xlsx-signAD_resistant_cells-Target
Genes (57): NUPR1 PXDN ACSL5 ELAVL4 PTPRN2 AKR1C1 IFIT1 NR0B1 VGF SAMD5 MZB1 HSPA1A SUSD3 TSPAN8 MS4A1 ALDH3A1 KRT20 PHGR1 ASCL1 GDF15 RNF182 ISL1 BTK TMSB15A LGALS4 RIPPLY3 KIF1A INHBE STAP1 CLRN3 HLA-DRB5 CLEC2B IFIT3 TMSB15B CCL2 AMIGO2 PRSS3 AKR1C3 HEPACAM2 AKR1B10 SCG2 PTGR1 HLA-DQA1 PPP1R1B OLFM1 LAPTM5 C1R POU2AF1 EPS8L3 RTN1 TRIM31 NOL4 IFIT2 ISG15 ARL14 TMT1B C1S

Column: pone.0305386.s001.xlsx-signAD_sensitive_cells-Regulator
Genes (32): IFIT3 CD48 CCL3 MZB1 WDFY4 AKR1C3 TRIB3 LGALS4 IFIT1 ASCL1 DDIT3 EPS8L3 HLA-DRB5 AKR1C1 PHGR1 CLRN3 GCSAM C1S HLA-DQA1 AKR1B10 IFIT2 CD38 CNRIP1 VPREB3 POU2AF1 ELAVL4 MS4A1 C1R BTK GATA3 IGLL1 TASL

Column: pone.0305386.s001.xlsx-signAD_sensitive_cells-Target
Genes (44): ZHX2 IL7R AKR1B10 CD52 C1S HLA-DRB5 C1R IFIT2 IFIT3 IGLL1 CCND2 ISG15 PXDN ELAVL2 CCL3 GCSAM MZB1 HLA-DQA1 NOL4 CD38 ELAVL4 INHBE ASCL1 POU2AF1 PHGR1 RNF182 WDFY4 VAMP8 CD48 BTK MAB21L1 TSPAN8 EVI2B SCG2 IFIT1 PIK3AP1 DDIT3 MS4A1 TRIB3 PPP1R1B LGALS4 DUSP5 AKR1C3 AKR1C1
